Source: Rummagene, which extracts columns of genes from supplementary tables. Genes are given as human symbols even where the study used another organism, and not in the table's order.

Genes (6): FGFR1 KISS1R LEP LEPR NR0B1 NR5A1
Column: v1.xml-Table_1-Gene

Paper: PMC4102132
